Gene lists read by software from the paper's tables and supplementary files (Rummagene). Names were converted to human gene symbols, whatever the organism studied; row order is not kept.

Genes (13): NRTN, IL7, IL10, IL2, SLAMF1, CCL25, IL13, GDNF, IL5, ARTN, IL33, CCL11, IL4
Column: EXD-34-e70153-s001.docx-1-Protein

Genes (62): IL10RB, TNFSF11, IL22RA1, CCL3, IL17A, TNFRSF11B, TSLP, CD244, CX3CL1, CXCL10, DNER, CCL7, FGF19, HGF, AXIN1, TNFRSF9, LIF, TNFSF14, CD6, IL18R1, MMP10, S100A12, CD274, CST5, TNFSF12, STAMBP, CXCL1, LTA, CCL23, IL12B, CCL19, CD8A, CD40, ADA, SIRT2, CXCL8, CASP8, IL20, CDCP1, IL6, CCL20, CD5, OSM, IL15RA, IL18, TNFSF10, CXCL9, CCL4, SULT1A1, KITLG, VEGFA, IL17C, IL20RA, TNF, CXCL5, MMP1, CCL2, CXCL11, CSF1, CXCL6, TGFB1, CCL28
Column: EXD-34-e70153-s001.docx-2-Protein

Genes (28): CASP8, IL17A, CXCL6, CXCL10, CCL3, CXCL9, OSM, MMP1, CCL23, HGF, CD6, VEGFA, IL12B, SIRT2, CCL7, IL17C, CDCP1, CXCL11, CD274, CCL4, TNFRSF9, TNF, CCL20, CXCL1, TSLP, IL6, STAMBP, IL18
Column: EXD-34-e70153-s001.docx-3-Protein

Paper: PMC12447663
